Gene lists read by software from the paper's tables and supplementary files (Rummagene). Names were converted to human gene symbols, whatever the organism studied; row order is not kept.

Genes (63): ARHGEF7, PKD2, MYH9, PLXNA2, SLIT2, ITSN2, COL22A1, RNF152, DPYSL3, MYO1B, GAB2, PDGFD, SMOC2, FGF14, CLMN, TXNRD1, AFF3, PDGFRB, SVEP1, SPRED2, STK39, PTEN, SPOCK1, PDE8A, SRPX2, EFNB2, APP, FOXO3, GRK5, FLT1, MCF2L, DLC1, FN1, MAP1B, FTO, ARHGAP42, LAMC1, DDAH1, ROBO1, FOXP2, SLC44A5, PRRX1, PID1, FAP, GSN, LPAR1, COL3A1, NEGR1, COL1A2, ITGA1, PHLDB1, BICD1, SEMA5A, NOX4, ARHGAP6, SOBP, AGAP1, ANTXR1, FRMD3, GLIS3, PARD3, UGGT2, DAAM2
Column: mmc1.xlsx-ST_6-Unnamed_19
Caption: Multimedia component 1

Genes (62): PDE8A, EPS8, PKD2, FAP, ITSN2, EFNB2, LAMC1, DPYSL3, PLXNA2, COL3A1, COL22A1, ARHGAP6, LPAR1, PID1, LTBP1, HECW2, LAMB1, MYO1B, FN1, EGFLAM, SMOC2, COL1A2, AFF3, ASAP1, GAB2, SPOCK1, SLC12A2, RAPGEF1, PARD3, PDGFRB, LTBP2, CLMN, PLCG2, SLIT2, FLT1, GSN, UGGT2, DLC1, PRRX1, SVEP1, NOX4, DDAH1, TXNRD1, BICD1, PLA2G5, SULF1, PIK3R3, SRPX2, FTO, ITGA1, SPRED2, ARHGEF7, ROBO1, MCF2L, SH3RF1, NEGR1, PACSIN2, MFGE8, ANTXR1, PTEN, FOXO3, RBMS3
Column: mmc1.xlsx-ST_6-Unnamed_20
Caption: Multimedia component 1

Genes (67): KALRN, VPS13D, SOBP, CLMN, SULF1, NEGR1, SCN7A, PARD3, LAMB1, SRPX2, FTO, KAZN, APP, PHLDB1, ARHGEF7, LTBP1, COL1A2, ATM, PIK3R3, FRMD3, POSTN, ITGA6, EFNB2, LAMC1, TANC2, SPOCK1, MGLL, SLIT2, DPYSL3, EPS8, RNF152, ANTXR1, LPAR1, FN1, ROBO1, PDGFRB, MFGE8, MGST1, GRB10, PLXNA2, COL12A1, FGF14, DDAH1, TXNRD1, SEMA5A, COL3A1, PTEN, MAP1B, RAPGEF1, AFF3, GUCY1A2, SEC31A, SVEP1, FLT1, NPAS3, PKD2, PID1, ENG, SPRED2, NOX4, RASGRF2, SMOC2, STK39, RBPMS, NID1, FAP, ITSN2
Column: mmc1.xlsx-ST_6-Unnamed_21
Caption: Multimedia component 1

Genes (72): NOX4, LPAR1, SVEP1, EPS8, TXNRD1, TANC2, DDAH1, MGLL, COL22A1, COL1A2, PLA2G5, MGST1, PDGFD, MYO1B, APP, SRPX2, ENG, SULF1, TTC3, PACSIN2, LTBP2, SOBP, RAPGEF1, NEGR1, UACA, MYH9, PDGFRB, GUCY1A2, RBMS3, SLIT2, PECAM1, SEMA5A, EPS15, FTO, SEC14L1, SPRED2, FGF14, RASGRF2, BICD1, PLXNA2, ABR, PDE8A, PKD2, FN1, NID1, MAP1B, SMOC2, COL12A1, ITGA6, FOXO3, ITGA1, DLC1, ROBO1, AFF3, GAB2, NPAS3, ANTXR1, FYN, COL5A2, ARHGAP6, ITSN2, FAP, PRRX1, COL3A1, RBPMS, PARD3, PTEN, LAMB1, PHLDB1, RALGAPA2, FLT1, SH3RF1
Column: mmc1.xlsx-ST_6-Unnamed_22
Caption: Multimedia component 1

Genes (74): UACA, ANTXR1, PIK3R3, PTEN, ABCC9, MYO1D, COL3A1, PLXNA2, ARHGAP42, PECAM1, TXNRD1, GLIS3, BICD1, KAZN, COL5A2, MAP1B, STK39, HEG1, NOX4, LPAR1, GRK5, RBMS3, DAAM2, FLRT2, ABR, PLA2G5, PARD3, PID1, COL1A2, PRRX1, SPRED2, PKP4, NID1, SEMA5A, FOXO3, SLIT2, ARHGEF7, TTC3, NPAS3, ROBO1, ITPR1, SULF1, PIP4K2A, SCN7A, SMOC2, PLCG2, CCDC80, RHOJ, COL22A1, PDGFD, DDAH1, SRPX2, GRB10, APP, GAB2, DPYSL3, RBPMS, ARHGAP6, RAPGEF1, RASGRP3, SPOCK1, DLC1, PDE8A, CCNY, FN1, EFNB2, OSBPL9, SH3RF1, SEC14L1, TANC2, FTO, JAZF1, PDGFRB, PKD2
Column: mmc1.xlsx-ST_6-Unnamed_23
Caption: Multimedia component 1

Genes (78): ARHGAP6, JAZF1, MCTP1, FTO, TANC2, DPYSL3, FOXO3, LPAR1, PDGFRB, EFNB2, CCDC80, MBNL2, STK39, LTBP2, FLRT2, SLC12A2, ARHGAP42, RASGRF2, GUCY1A2, PDGFD, ATG7, PTEN, EPS8, GAB2, LAMB1, SCN7A, GRK5, SULF1, COL3A1, PLA2G5, SPOCK1, FLNB, CADPS2, EGFLAM, ENG, SRPX2, ITGA1, SLIT2, GALNT10, PRRX1, VAV3, UGGT2, PDE4D, VEGFC, POSTN, NOX4, PARD3, CCNY, KAZN, ARHGEF7, KALRN, COL12A1, RFTN1, MFGE8, APP, RAPGEF1, SMOC2, B2M, ROBO1, PKD2, DLC1, HECW2, BICD1, MAP1B, ITSN2, DIAPH2, DOCK9, SEMA5A, ANTXR1, SH3RF1, PLCG2, DDAH1, DAAM2, FAP, MYO1D, COL5A2, SPRED2, COL1A2
Column: mmc1.xlsx-ST_6-Unnamed_24
Caption: Multimedia component 1

Genes (80): ITGA1, ARHGAP6, DLC1, CCNY, FAP, MBNL2, APP, FLRT2, MECOM, LTBP1, VEGFC, LTBP2, EGFLAM, PRRX1, FNBP1, ROBO1, LPAR1, ADAM10, CLMN, PLXNA2, PACSIN2, EFNB2, ARHGAP15, ANTXR1, HEG1, PKD2, RALGAPA2, COL1A2, SMOC2, NID1, CCDC80, GAB2, FOXO3, SULF1, FLT1, PTEN, SVEP1, COL5A2, ARHGEF7, RAPGEF1, LAMB1, JAZF1, FRMD3, SLC12A2, ABCC9, PARD3, GRK5, PID1, UACA, REV3L, SRPX2, COL3A1, ERC1, FN1, PDE8A, DISC1, PIK3C2B, RBPMS, BICD1, SLIT2, ENG, MAP1B, GUCY1A2, HECW2, PLA2G5, KALRN, DIAPH2, ITGA6, NOX4, SPOCK1, PDGFRB, SEC31A, GLIS3, DDAH1, AKAP12, DAAM2, DPYSL3, SEMA5A, SPRED2, VWF
Column: mmc1.xlsx-ST_6-Unnamed_25
Caption: Multimedia component 1

Genes (81): ITGA6, NPAS3, TXNRD1, LTBP2, LPAR1, GLIS3, PKP4, ITGA1, GJA5, SULF1, ARHGAP42, LTBP1, ANTXR1, MECOM, DPYSL3, ROBO1, ENG, MYO1B, RBPMS, DLC1, GRK5, EPAS1, DAAM2, COL22A1, PHLDB1, NID1, DDAH1, MACF1, FGF14, UACA, ABLIM3, STK39, FLT1, POSTN, SRPX2, SVEP1, VPS53, AKAP12, PLCG2, PDGFD, NOX4, BICD1, MAP1B, KALRN, PTEN, PACSIN2, TBC1D14, DOCK5, FAP, FN1, SEMA5A, PDGFRB, FTO, MBNL2, CCNY, COL3A1, PRRX1, LAMB1, DOCK10, AP2A2, RGS5, FLRT2, VPS13D, ADAM10, RELN, PDE8A, EPS8, RAPGEF1, VEGFC, ARHGEF7, PARD3, HECW2, PKD2, ERC1, COL1A2, TANC2, CHD9, MYH9, SLIT2, CLMN, SMOC2
Column: mmc1.xlsx-ST_6-Unnamed_26
Caption: Multimedia component 1

Genes (80): RNF144B, SEMA5A, ITGA1, LPAR1, VAV3, DLC1, DPYSL3, PLA2G5, GUCY1A2, GJA5, CCDC80, GRK5, PDE8A, VPS13D, PLCG2, PRRX1, FGF14, ITSN2, IQGAP2, LAMB1, DAAM2, ENG, SULF1, SRPX2, FN1, RASGRF2, AKAP12, CLMN, NPAS3, SMAD6, ABR, KALRN, NRP2, PIK3R3, PDGFRB, FLT1, SMOC2, PDGFD, COL12A1, ITGA6, MFGE8, ABCC9, SLIT2, DENND2A, ARHGEF7, FLRT2, DOCK5, LTBP1, COL5A2, PTEN, EPS8, TXNRD1, COL1A2, ZBTB20, ASAP1, HECW2, NID1, EFNB2, SPOCK1, PKD2, COL3A1, RNF152, UGGT2, FLNB, MAP1B, HEG1, NOX4, ABLIM3, GRB10, MACF1, PARD3, LTBP2, CD163, GALNT10, PID1, PLXNA2, CCNY, SLC12A2, FTO, APP
Column: mmc1.xlsx-ST_6-Unnamed_27
Caption: Multimedia component 1

Genes (75): RBPMS, RBMS1, JAZF1, SH3RF1, PID1, SPRED2, FN1, LTBP2, ARHGAP42, NID1, PECAM1, AKAP12, MYH9, EPAS1, DOCK5, DOCK2, EFNB2, PIK3R3, DOCK9, FAP, FLRT2, DDAH1, AGAP1, PARD3, PRRX1, AFF3, SLIT2, FRYL, TANC2, POSTN, COL1A2, PACSIN2, HEG1, COL3A1, MMRN1, PLA2G5, FLT1, SULF1, KALRN, APP, RELN, SLC12A2, RALGAPA2, COL5A2, GAB2, ARHGAP15, FTO, MACF1, NOX4, SRPX2, AGTPBP1, RGL1, PTEN, UACA, DIAPH2, GRB10, ROBO1, NPAS3, PDGFD, ENG, DLC1, LTBP1, SEMA5A, COL22A1, HECW2, MFGE8, ITGA1, MCTP1, PKD2, PDE8A, FLNB, NRP2, RAPGEF1, PDGFRB, DACH1
Column: mmc1.xlsx-ST_6-Unnamed_28
Caption: Multimedia component 1

Genes (75): FN1, EPAS1, NID1, SLIT2, ITPR1, FRMD6, TTC3, RHOJ, TANC2, SMOC2, PRRX1, RAPGEF1, RASGRP3, COL22A1, MMRN1, RELN, SIPA1L1, HECW2, FRYL, ROBO1, POSTN, DDAH1, SMAD6, APP, ITGA1, HEG1, SEMA3A, SH3RF1, PARD3, PDGFD, FLT1, ABCC9, PLA2G5, FCHSD2, NOX4, ITGA6, ABR, GRB10, RASGRF2, COL3A1, GJA5, LPAR1, PDGFRB, BICD1, ITGA9, PIK3R3, PTEN, PLXNA2, STK39, MAP1B, CDC42SE2, DPYSL3, SULF1, PKD2, DOCK5, EPS8, EFNB2, NBEAL1, MYH9, PDE4D, SEMA5A, DENND2A, GAB2, ITSN2, SPOCK1, RBPMS, ABLIM3, GRK5, ENG, NRP2, ATF6, DLC1, ANTXR1, RPS6KA2, MACF1
Column: mmc1.xlsx-ST_6-Unnamed_29
Caption: Multimedia component 1

Genes (84): MRC1, DOCK5, VEGFC, BARD1, ARHGEF7, SMOC2, SEMA5A, PACSIN2, SEMA3D, PIK3R3, MRC2, RGS5, PTPRE, RNF152, LPAR1, RASGRF2, RAPGEF1, MECOM, FLNB, MYH9, GRB10, LTBP2, DLC1, UACA, EFNB2, NFAT5, COL3A1, PDGFD, ATM, RELN, PARD3, KALRN, SPOCK1, MACF1, PDE4D, COL12A1, GJA5, CCDC80, ARHGAP42, RBPMS, FLT1, MBNL2, SRPX2, HEG1, ABLIM3, PRRX1, FAP, POSTN, SLIT2, DPYSL3, SMAD6, SPRED2, PLCG2, PECAM1, DOCK2, SLC12A2, ITGA6, ITSN2, DAAM2, TTC3, RASGRP3, TBC1D14, ASAP1, ITGA1, PGM5, AOAH, PDE8A, SVEP1, BICD1, CDK17, PTEN, STK39, NRP2, SLC44A5, FTO, PDGFRB, SEMA3A, PID1, PLA2G5, PLXNA2, ADAM10, COL5A2, APP, PKD2
Column: mmc1.xlsx-ST_6-Unnamed_30
Caption: Multimedia component 1

Genes (74): PECAM1, KALRN, PIK3R3, PARD3, ITGA6, ITGA1, FTO, ENG, MSR1, FGF14, RELN, COL1A2, EPS8, FN1, FAP, COL3A1, SULF1, COL5A2, VEGFC, GAB2, NOX4, SPRED2, UACA, PKP4, PDE4D, PLXNA2, PGM5, CELF1, DDAH1, RAPGEF1, SMOC2, CCNY, PID1, ARHGAP42, RBPMS, SLIT2, IQGAP2, POSTN, TXNRD1, LTBP2, SEMA5A, STK39, ATM, ERC1, FRYL, SMAD6, ROBO1, SVEP1, SH3RF1, PTEN, PLCG2, CD96, SEMA3D, DLC1, DAAM2, ARHGAP6, CYRIB, MRC2, SEMA3A, MYH9, SEMA6A, PIK3C2B, RASGRF2, TANC2, MACF1, RHOJ, SRPX2, APP, RNF152, PDGFRB, FLRT2, SLC12A2, EFNB2, TBC1D22A
Column: mmc1.xlsx-ST_6-Unnamed_31
Caption: Multimedia component 1

Genes (82): RALGAPA2, PTPRB, FN1, DLC1, EGFLAM, VEGFC, PHLDB1, ENG, B2M, VAV3, EPAS1, AOAH, FTO, STK39, PKP4, APP, ABLIM3, CD96, ROBO1, ERG, SULF1, BCL11B, PECAM1, ARHGEF7, CNOT1, NOX4, FLRT2, LRBA, MYO1B, PARD3, SMOC2, FRYL, SEMA6A, ITGA6, DIAPH2, RAPGEF1, TSHZ2, PKD2, SKAP1, SLC12A2, HEG1, DPYSL3, SPOCK1, SPRED2, SEMA3D, NPAS3, FRMD6, ABR, PTEN, RAB31, PLCG2, MAP1B, LPAR1, PIP4K2A, JAZF1, SEMA5A, EFNB2, TANC2, SEC31A, SIPA1L1, FLT1, EPS8, ITSN2, GRK5, CCNY, SH3RF1, PDE4D, RHOJ, ARHGAP6, TXNRD1, SEMA3A, AFF3, COL22A1, COL3A1, DENND1A, DACH1, NRP2, IQGAP2, PLA2G5, CCND3, RNF152, RGS5
Column: mmc1.xlsx-ST_6-Unnamed_32
Caption: Multimedia component 1

Genes (97): LPAR1, ARHGAP15, SLIT2, SPRED2, RBPMS, DOCK10, JAZF1, SVEP1, PDZD2, ABR, FTO, DOCK9, ASAP1, FYN, HECW2, PDGFRB, NRP2, AFF3, NFAT5, PKD2, SEC14L1, DOCK2, ITSN2, NALF1, SH3RF1, VEGFC, ITPR1, SEMA6A, COL3A1, PTPRB, ANTXR1, PRRX1, MCTP1, ATM, RASGRP3, APP, PLCG2, MAP1B, CCNY, ENG, FAP, TSHZ2, PDE8A, CDK17, DOCK11, SEMA3D, EGFLAM, AKAP12, DAAM2, STK39, ABLIM3, NOX4, PGM5, SPOCK1, GRK5, SEMA3A, PIP4K2A, FLT1, PKP4, EPS8, ITGA6, SEMA5A, EXOC4, EFNB2, DISC1, ARHGEF7, CYRIB, PTEN, PHLDB1, ABCC9, FLRT2, PIK3R3, HEG1, TTC3, SYK, DOCK5, ETS1, VPS13D, COL5A2, IQGAP2, GRB10, UACA, BCL11B, SMAD1, ABCA1, SULF1, POSTN, EPAS1, PDE4D, PLXNA2, FLNB, KALRN, GJA5, DLC1, MFGE8, EPS15, PARD3
Column: mmc1.xlsx-ST_6-Unnamed_33
Caption: Multimedia component 1

Genes (101): PIK3R3, RBPMS, TANC2, ABCA1, DIAPH2, PRRX1, FCHSD2, PTEN, UACA, FAP, VPS13D, FLT1, B2M, DOCK10, SVEP1, TTC3, SEMA3A, FMN1, ABR, POSTN, BICD1, ARHGEF7, SEMA3D, ARHGAP11B, COL5A2, MACF1, GAB2, ELK3, SULF1, PDE4D, RAPGEF1, NOX4, PTPRE, RHOJ, SEMA6A, NPAS3, PDE8A, GRK5, ASAP1, DDAH1, PIP4K2A, ABCC9, RGS5, FRYL, FAF1, SLC12A2, DLC1, MAP1B, RNF152, PECAM1, PDGFRB, GJA5, SPRED1, DOCK5, ARHGAP6, APP, ITGA6, KALRN, GRB10, PCSK5, CD96, SH3RF1, FLRT2, ABLIM3, DOCK8, ENG, LPAR1, SMOC2, PPP2R5C, CCNY, MYH9, EGFLAM, FYN, EXOC6, ITSN2, HEG1, DAAM2, DACH1, PTPRC, PLXNA2, SMAD6, CDC42SE2, ERC1, EFNB2, FN1, PTPRB, ITGA1, BCL11B, DOCK9, SLIT2, TXNRD1, MCTP1, ZNF704, FGF14, PHLDB1, SRPX2, SEMA5A, RELN, PARD3, CYRIB, ANTXR1
Column: mmc1.xlsx-ST_6-Unnamed_34
Caption: Multimedia component 1

Genes (92): NAIP, PIK3R3, PARD3, GUCY1A2, SMAD1, FLRT2, PDE4D, BCL11B, FLT1, PRKCB, DOCK10, MACF1, ETS1, BTNL9, ERG, FYN, ANLN, DDAH1, TANC2, VEGFC, AKAP12, NRP2, COL12A1, PKD2, DKK2, UACA, PHLDB1, NOX4, AFF3, FGF14, LPAR1, MYH9, ARHGAP42, PLCG2, RAPGEF1, EZH2, ITGA1, FRYL, STK39, DACH1, RNF152, ABLIM3, EPAS1, VAV3, ITSN2, DIP2B, BICD1, DOCK9, FRMD6, PITPNC1, ARHGEF7, ZNF704, SLIT2, SEMA3A, FN1, CCNY, EFNB2, HEG1, RBPMS, MAP1B, ENG, SEMA6A, TXNRD1, IQGAP2, SH3RF1, DPYSL3, DLC1, PDGFRB, DAAM2, PRRX1, PDE8A, SMAD6, FMN1, TSHZ2, FBXL5, ATP9B, GRB10, PLXNA2, HECW2, SPRED2, MERTK, PTPRC, KALRN, FCHSD2, ATG7, SEMA5A, ARHGAP18, PECAM1, MCF2L, MPP7, EPS8, ATM
Column: mmc1.xlsx-ST_6-Unnamed_35
Caption: Multimedia component 1

Genes (82): HECW2, PKD2, ATM, DIP2B, ARHGAP6, PTEN, DPYSL3, ITSN2, PDGFC, DISC1, GJA5, RELN, PLCG2, MCF2L, CCND3, LTBP2, ANTXR1, SLC12A2, MFGE8, PDE8A, FYN, PACSIN2, CBL, SEMA3D, MAP1B, KALRN, DOCK2, HEG1, NRP2, FLRT2, FGD4, CCNY, SULF1, FMN1, EFNB2, ATRN, CLASP1, AFF3, MERTK, SH3RF1, APP, ENG, FLT1, UACA, FN1, MYH9, DLC1, PTPRC, CTSB, MTSS1, VPS13D, VEGFC, PTPRB, ERC1, PDGFRB, PLXNA2, EPAS1, COL1A2, CCDC80, SMCHD1, FOXK2, RFTN1, ARHGEF7, SEMA5A, ITGA1, PLA2G5, SLIT2, DOCK10, ETS1, RHOJ, GRB10, RAPGEF1, MACF1, GAB2, SPRED2, PRRX1, CHST11, EGFLAM, STK39, PECAM1, SMOC2, FAP
Column: mmc1.xlsx-ST_6-Unnamed_36
Caption: Multimedia component 1

Genes (88): TANC2, PLSCR4, PCSK5, FGF14, SULF1, DIP2B, GJA5, TBC1D14, FAP, KALRN, NOX4, PDE8A, SLIT2, PTPRB, EFNB2, LPAR1, MACF1, FYN, FLT1, DISC1, CADPS2, MTSS1, ARHGAP6, RNF149, SIPA1L1, PRRX1, CHST11, COL1A2, VEGFC, ABLIM3, EPAS1, SLC12A2, ETS1, B2M, PLCG2, RGL1, CYRIB, IQGAP1, PLXNA2, PIK3R3, CUL3, ASAP1, RAPGEF1, MYH9, PDE4D, GRK5, ARHGEF7, PDGFRB, FUS, NAIP, SEMA3A, SEMA6A, RELN, AGAP1, MFGE8, RBPMS, PGM5, SH3RF1, SMAD6, PARD3, ITPR1, DAAM2, PPFIBP1, SMOC2, ENG, ZNF704, VPS13D, EPS8, CD163L1, ABCC9, EGFLAM, RHOJ, GALNT18, FTO, PTEN, HEG1, COL22A1, MPP7, PTPRC, CLMN, BICD1, APP, SEMA5A, CLASP1, ITGA1, SPRED2, STK39, VWF
Column: mmc1.xlsx-ST_6-Unnamed_37
Caption: Multimedia component 1

Genes (93): PDGFRB, MACF1, FYN, BCL11B, FN1, MAP1B, PLA2G5, ACTR2, TANC2, MGAT5, NRP2, CCDC80, RELN, ASAP1, GALNT18, RAPGEF1, ERC1, ARHGAP18, SRPX2, ARHGEF7, ENG, SMAD1, KALRN, ITGA6, HEG1, MAN1A1, RNF152, ATM, CYRIB, SPRED1, ITGA1, GAB2, GRB10, MYO5A, ANTXR1, SPRED2, PRKCB, VEGFC, PTPRE, DNM2, EPS8, GRK5, MYH9, MFGE8, CCNY, PLXNA2, RASGRF2, SIPA1L1, DKK2, SMAD6, FGF14, RBPMS, DENND1A, PKD2, FLT1, GIGYF2, COL3A1, PTEN, SLC12A2, MAP3K3, PIK3R3, MYO1D, RHOJ, SEMA5A, APP, PDE8A, PECAM1, VPS13D, PTPRC, SKAP1, SLIT2, VAV3, SEMA3A, SULF1, GJA5, CLEC7A, FLRT2, PARD3, ADAM10, LRRK2, PTPN14, FCHSD2, DISC1, RGL1, DIP2B, ELK3, MECOM, STK39, DLC1, PDGFC, CLMN, SEMA3D, NPAS3
Column: mmc1.xlsx-ST_6-Unnamed_38
Caption: Multimedia component 1

Genes (93): PDE8A, PHLDB1, SMAD1, PTEN, DAAM2, POSTN, ENG, PTPRB, PTPN14, ABLIM3, ITGA1, SEMA6A, LPAR1, NOX4, MGLL, SMOC2, EFNB2, VEGFC, COL5A2, STK39, COL1A2, HEG1, GRB10, APP, ABR, DENND4C, RNF130, ADAM10, PIK3R3, PDE4D, RALGAPA2, TANC2, UACA, EPAS1, NUS1, ACTR2, SH3RF1, DOCK5, SEMA3D, PAFAH1B1, SULF1, MYH9, PTPRE, ATM, AKAP12, VWF, FLRT2, ELK3, DOCK10, B2M, FN1, CCNY, CCND3, VAV3, RHOJ, NRP2, SIPA1L1, PIK3C2B, GUCY1A2, PDGFC, HERC1, SEMA5A, SYK, PPP2R5C, RELN, SPRED2, RFTN1, GRK5, BICD1, REV3L, SLC12A2, PLCG2, PDGFRB, MGAT5, ATF7IP, SMAD6, HECW2, SEC14L1, FTO, PIP4K2A, DIP2A, CLTC, RPS6KA2, FLT1, ARHGEF7, RBPMS, MAP1B, EDA, DISC1, ITGA6, RBPJ, FMN1, RNF152
Column: mmc1.xlsx-ST_6-Unnamed_39
Caption: Multimedia component 1

Genes (93): DDAH1, PRKCB, CAMK1D, DAAM2, SMCHD1, PDGFRB, CCDC80, CYRIB, SPRED1, ABCA1, PRRX1, COL3A1, FRYL, FYN, PREX1, SULF1, PTEN, SH3RF1, ARHGEF7, ADAM10, PDGFC, SRPX2, NRP2, ATM, DACH1, B2M, RBPMS, RHOJ, ALOX5, DKK2, PAFAH1B1, ARHGAP42, ERG, VWF, HECW2, PECAM1, SPRED2, RASGRP3, ETS1, SMAD1, PTPRB, ASH1L, LTBP2, PIK3R3, ASAP1, CDC42SE2, MTSS1, EPAS1, SLC12A2, ENG, PDE8A, SEMA6A, PKD2, ATR, ITGA6, SIPA1L1, MYH9, ARHGAP18, RFTN1, DIP2A, SMAD6, DLC1, RELN, AKAP12, TSHZ2, STK39, APP, GAB2, RAPGEF1, UACA, ACTR2, GRB10, COLEC12, PLA2G5, EFNB2, CDK17, SEMA3A, MCF2L, TBC1D14, JAK2, KALRN, FLRT2, RNF149, FLT1, MECOM, PCSK5, ABR, DNM2, HTT, ITGA1, VEGFC, PLCG2, EML4
Column: mmc1.xlsx-ST_6-Unnamed_40
Caption: Multimedia component 1

Genes (106): VEGFC, UACA, BRCA1, DPYSL3, ETS1, DIP2B, CCND3, SH3RF1, POSTN, ABCC9, BTNL9, CCM2, DNM2, MAP1B, PECAM1, FLNB, PTPN14, RHOJ, ASAP1, AKAP12, ABR, SULF1, PRKCB, CLASP1, MYO5A, BBS9, DIP2A, ACAP2, DKK2, ENG, CDK17, COL1A2, COL5A2, ASH1L, PTPRC, PDGFRB, ACTR2, FMN1, LYVE1, VAV3, TBC1D22A, PTK2B, ATG7, APP, SRPX2, PLA2G5, CAMK1D, RELN, ITSN2, SEMA3A, B2M, EFNB2, GRB10, EGFLAM, GJA5, PTEN, DOCK5, STAT4, SLCO2B1, ANLN, SMAD1, KALRN, DACH1, FLT1, PRRX1, PARD3, DOCK8, PRKCH, FRMD6, SEMA6A, LPAR1, SYK, MECOM, IQGAP2, ITGA6, PTPRB, DENND1A, ARHGAP42, PLCG2, RGS5, EMB, EPAS1, ADAM10, DLC1, FNBP1, ITGA1, IFI16, BCL11B, MFGE8, ALOX5, SLIT2, ARHGAP11B, CTSB, PTPRE, FYN, STK39, RAPGEF1, PIK3R3, MACF1, F8, PCSK5, RBPMS, PHACTR4, CAPZA1, ERC1, SEMA3D
Column: mmc1.xlsx-ST_6-Unnamed_41
Caption: Multimedia component 1

Genes (105): DNM2, CCND3, VWF, MECOM, ARHGAP18, VAV3, CCNY, NRP2, C2CD5, ERG, DOCK10, MFGE8, ARHGAP15, PIP4K2A, ARHGAP42, MAN1A1, CLASP1, SMAD6, CDK17, SEMA5A, DDAH1, RAP1A, RNF152, PKN2, RUNX1, MACF1, FLT1, CTSB, PARD3, FRYL, GRB10, ZNF704, CLEC7A, PDGFRB, DLC1, SMOC2, SMAD1, ATM, APP, PIK3R3, FYN, MAP1B, CLMN, BUB1B, PTPRB, SULF1, PECAM1, IRAK3, SEMA3D, HECW2, RAPGEF1, DIP2A, PLA2G5, MYH9, ITSN2, PTEN, SLIT2, RBPJ, BBS9, EPAS1, COL3A1, MCF2L, FAM13B, SEMA6A, ERC1, MYO5A, EPB41L3, SLC12A2, SIPA1L1, ITGA1, DOCK5, BCL11B, CBL, MCTP1, CAPZB, FLRT2, EPS8, PLCG2, RBPMS, MRC2, ITGA6, CD96, FAP, LTBP2, PREX1, PTPRE, KALRN, DACH1, EMB, RFTN1, AKAP12, ATG7, PLXNA2, CAMK1D, PRKCB, DISC1, ARID2, F8, DGKD, ELK3, PRRX1, TBC1D14, RALGAPA2, HEG1, EFNB2
Column: mmc1.xlsx-ST_6-Unnamed_42
Caption: Multimedia component 1

Genes (103): HECW2, SMAD1, ITGA6, EZH2, MYO5A, PACSIN2, DLC1, RASGRF2, GRK5, FARP1, DOCK8, NAALADL2, B2M, GRB10, NRP2, FLRT2, SPRED2, MACF1, CLMN, RASGRP3, PDGFC, ATM, MYO1D, FYN, TANC2, PRKCH, RNF152, SEMA6A, CHST11, CCND3, PIP4K2A, FLNB, EGFLAM, ITPR1, EPS8, VEGFC, DNM2, SMAD6, DPYSL3, PARD3, AKAP12, MGLL, VWF, ERC1, SEMA5A, EPAS1, PTPN14, CLEC7A, ITCH, CDK19, PTK2B, CBL, CREBBP, STK39, CR1, SEC31A, ETS1, EPB41L3, ABLIM3, KALRN, DIP2B, CCDC88A, COL5A2, RNF144B, GJA5, SMOC2, DOCK5, RAPGEF6, PECAM1, ENG, PTEN, SYK, EFNB2, NOX4, ERG, FGF14, VAV3, ZBTB20, C2CD5, PIK3R3, UACA, NFAT5, HEG1, DOCK10, EMB, SKAP1, MTSS1, ASH1L, FGD4, SH3RF1, APP, CAPZA1, MYH9, ITGA1, FMN1, SIPA1L1, RELN, DOCK2, CCNY, ACAP2, MCF2L, RUNX1, DNAJC13
Column: mmc1.xlsx-ST_6-Unnamed_43
Caption: Multimedia component 1

Genes (105): RAPGEF1, SBF2, PLXNA2, DLC1, ITGA6, APP, DDAH1, NRP2, ARHGAP15, VEGFC, PHLDB1, ARHGEF7, RBPMS, MCTP1, GRB2, MTSS1, CELF1, EMB, SH3RF1, FLT1, ERC1, IQGAP1, PIP4K2A, RASGRF2, CCNY, MAP1B, RFTN1, ALOX5, PIK3C2B, EFNB2, CHST11, PRKCB, SLIT2, MAPKAP1, PDE4D, SMAD6, GRK5, JAK2, DOCK10, PTPRB, DISC1, CDK5RAP2, SPRED1, CAPZA1, HEG1, ABLIM3, MGAT5, FN1, MECOM, LARP4B, SEMA5A, ROCK1, EPB41L3, DKK2, STK39, CCDC88A, PGM5, PKD2, ITSN2, PTPRC, RHOJ, AGTPBP1, PKP4, DNM2, RAB31, EPS8, FLRT2, PRKCH, RELN, CTDSPL2, DENND1A, CAPZB, FAP, HECW2, MACF1, BCL11B, KALRN, DIP2B, PIK3R3, PLCG2, PDE8A, CYRIB, ATM, SEMA3A, SLC12A2, ATAD5, ERG, FARP1, ETS1, RPS6KA2, ADAM10, GUCY1A2, SULF1, NOX4, FLNB, GJA5, FYN, DOCK8, VAV3, ZNF521, ACTR2, SPRED2, PDGFC, NAIP, ENG
Column: mmc1.xlsx-ST_6-Unnamed_44
Caption: Multimedia component 1

Genes (101): GRB10, JAK2, MACF1, VWF, PDE4D, CLASP1, PRKCB, FGF14, FARP1, ELK3, IQGAP2, PDE8A, IKBKB, DGKD, DISC1, CCDC88A, VAV3, FTO, DAAM2, CEP192, SIPA1L3, DPYSL3, PECAM1, RBPJ, APP, SEC31A, KALRN, ABLIM3, FCHSD2, RELN, IQGAP1, ARHGAP11B, HEG1, PKP4, PKD2, ANLN, CUL3, CAPZB, NRP2, SEMA6A, TCF7L1, CCNY, EPB41L3, MERTK, GALNT18, GUCY1A2, MYO9B, VEGFC, DOCK10, AP3B1, MYH9, FYN, DACH1, RASGRF2, GRK5, UACA, RGS5, SH3RF1, PTPRC, SYK, F8, ARHGEF7, B2M, LYVE1, RREB1, SIPA1L1, SRPX2, PLXNA2, CDC42SE2, SMAD6, CHST11, RAPGEF1, EFNB2, SMOC2, SEMA3D, FCHO2, ETS1, SMAD1, NFAT5, RNF152, PIP4K2A, PDGFC, SLC12A2, RNF144B, ERG, STK39, EGFLAM, ENG, ADAM10, RAB31, ATF6, ITPR1, DNM2, ITGA6, PDGFRB, LRRK2, MECOM, SEMA3A, DOCK11, EPS8, MCTP1
Column: mmc1.xlsx-ST_6-Unnamed_45
Caption: Multimedia component 1

Genes (97): CIT, PDE8A, DOCK8, BCL11B, SRPX2, ATR, DIAPH2, SEC14L1, CYRIB, ASAP1, MECOM, FAP, DENND1A, SEMA6A, PRKCB, ARHGAP42, DIP2B, PIK3C2B, SULF1, FMN1, HEG1, MYH9, FN1, ALOX5, PTPRC, VEGFC, PRRX1, RASGRF2, SNX13, SRGAP2, APP, PECAM1, AP2A2, ACTR2, LRRK2, ABR, RFTN1, ATM, PCSK5, STAT4, ITGA1, ENG, RBPJ, ARHGAP18, PIP4K2A, DIP2A, SH3RF1, ARHGEF7, POSTN, NFAT5, NRP2, IQGAP1, GUCY1A2, SPRED1, SLC44A5, EPS8, PARD3, DAAM2, SEMA3D, RNF152, EPAS1, TANC2, FLT1, PREX1, GIGYF2, KALRN, APBB1IP, GRK5, SMAD1, GAB2, CCDC88A, B2M, MAP2K1, BBS9, RHOJ, FARP1, LYVE1, MAPK14, PDGFC, PDE4D, PTEN, FYN, MACF1, ATF6, MERTK, ETS1, PDGFRB, ARHGAP6, MAP3K3, GRB2, CLEC7A, CADPS2, SMAD6, TSPAN5, RELN, PLCG2, VAV3
Column: mmc1.xlsx-ST_6-Unnamed_46
Caption: Multimedia component 1

Genes (101): JAZF1, CAPZA1, SULF1, MAPK1, RELN, GALNT18, ATM, DAAM2, MAPK8, DIAPH2, PRRX1, RPS6KA2, TANC2, SEMA6A, PIK3C2B, PIK3R3, CBFB, ACTR2, ERG, NRP2, DENND4C, ARHGEF7, APOLD1, DISC1, CKAP5, ITGA6, MAP3K3, BBS9, GRK5, VAV3, CBL, PAFAH1B1, CLMN, ZEB2, DLC1, DOCK10, MAP2K1, SLIT2, RHOJ, PLCG2, EPS15, CTSB, IQGAP1, EZH2, GRB2, FMN1, FGF14, ZNF521, MECOM, SPRED1, SOS2, REV3L, LPAR1, PLA2G5, VEGFC, SMAD6, GRB10, RBPMS, PTPRC, FTO, HYCC1, IRAK3, ADAM10, AKAP12, CLASP1, RUNX1, VWF, PRKCB, BCAS3, MAP1B, DOCK9, PDGFRB, CCND3, MERTK, ACAP2, DNM2, CD163, SEMA3A, FLT1, LDLRAD4, NKTR, LRRK2, PDE8A, CR1, STK39, FYN, VPS13D, SIPA1L3, HECW2, MAN1A1, PECAM1, SEMA5A, BRCA1, DIP2B, SIPA1L1, PDGFC, MTSS1, CDC27, EFNB2, SYK, UACA
Column: mmc1.xlsx-ST_6-Unnamed_47
Caption: Multimedia component 1

Genes (102): ENG, ETS1, APP, DOCK10, ITGA1, ADAMTS12, ADAMTSL3, CDK19, PIK3C2B, SH3RF1, PDGFRB, FYN, MAP1B, SOS2, SMAD1, SEMA3A, EPS8, SPRED1, SEMA3D, ITCH, CUL3, PDE4D, EPAS1, MGAT5, ITGA6, PRKCB, ATM, NSF, RHOJ, TSPAN5, DLC1, MMRN1, NKTR, ALOX5, PTPN14, MRC1, RNF152, EXOC6, CCNY, GAB2, IQGAP1, ZNF521, DISC1, CLASP1, DAAM2, CDC27, MFGE8, PLCG2, PLXNA2, ELK3, SYK, FLNB, EMB, CDK5RAP2, PAK2, MYO5A, ADAM10, B2M, RBPJ, MSR1, PKP4, HEG1, PLA2G5, NIPBL, BRCA1, ABLIM3, MAPK14, RPS6KA2, PDGFC, MAPK1, PTEN, RELN, IFI16, MAP2K1, SRGAP2, SEC31A, FLRT2, CREBBP, VEGFC, LPAR1, PAFAH1B1, CCM2, DOCK2, EPS15, SEMA6A, ABR, GRB10, ACTR2, LRRK2, SMOC2, DNM2, MTSS1, ARHGEF7, RAB31, GUCY1A2, FN1, PARD3, PTPRC, RAPGEF1, CYRIB, CAPZB, BCAS3
Column: mmc1.xlsx-ST_6-Unnamed_48
Caption: Multimedia component 1

Genes (108): DOCK9, PLCG2, PLA2G5, CUL3, PTPRB, NAIP, PDE4D, RNF144B, PECAM1, SPRED2, TSPAN5, AKAP12, CCNY, ELK3, RHOJ, EFNB2, PTEN, RGL1, ARID2, BCL2, CLMN, CLASP1, MYO5A, STK39, PSEN1, MAP3K3, FRMD6, MRC2, JAK2, RBPMS, ITGA1, PABPC1, SEMA3A, VAV3, SEMA3D, KALRN, FTO, SRGAP2, RPS6KA2, NRP2, RUNX1, PDGFC, MAPK14, SEMA6A, ATM, FCHSD2, MAP2K1, CELF1, MAP1B, SMAD6, CR1, ARID1A, PACSIN2, TANC2, FLNB, RGS5, PTPRE, MECOM, PIK3R3, PDGFRB, CCND3, SRPX2, PDE8A, IFI16, SMAD1, JAZF1, RAB7A, ENG, ZBTB20, BUB1B, B2M, SLIT2, DIP2B, NUS1, LTBP2, ABCA1, CIT, BCL11B, FLT1, NIPBL, SH3RF1, EPB41L3, FYN, RBPJ, APP, DOCK11, PAFAH1B1, ATRN, PAK2, EGFLAM, CYRIB, HYCC1, ERC1, GRK5, NOX4, SIPA1L1, DIAPH3, CCDC88A, ACVR1C, TBC1D5, PTPN14, ITSN2, SYK, RFTN1, HECW2, PRKCB, CDK17, ABR
Column: mmc1.xlsx-ST_6-Unnamed_49
Caption: Multimedia component 1

Genes (104): IKBKB, CLTC, RIN3, FRMD6, SEMA3D, EPS8, ITPR1, RAB10, SIPA1L1, RUNX1, RBPMS, DKK2, RHOJ, NOX4, PDGFRB, KALRN, MAPK1, PAFAH1B1, ALOX5, PLCG2, PARD3, APP, ERC1, CAB39, PTK2B, FYN, PRKCB, VAV3, DISC1, PAK2, PIAS1, ITGA6, SMOC2, GUCY1A2, SRPX2, SYK, DACH1, FMN1, GJA5, FARP1, DOCK8, PLXNA2, DLC1, PACSIN2, LPAR1, SEMA6A, RNF152, ARID5B, RBPJ, NUS1, PDGFC, BCL11B, SEMA3A, ATAD5, PTEN, CLASP1, MAPK14, ABR, CKAP5, PTPRB, LRRK2, CTBP2, SPRED1, BCAS3, EPB41L3, GAB2, DNM2, BCL6, PRKCH, MBNL2, ENG, SULF1, PECAM1, CIT, ATM, DIAPH3, SMAD6, RNF149, NAIP, ACTR2, RGS5, MERTK, DOCK10, PHLDB1, HECW2, NFAT5, CUL3, CCND3, ATP2B1, RAPGEF1, VEGFC, PCSK5, FLT1, ACAP2, RGL1, MYH9, PIK3R3, ASAP1, ADRA1A, EPAS1, BARD1, ARHGAP6, PSEN1, ADAM10
Column: mmc1.xlsx-ST_6-Unnamed_50
Caption: Multimedia component 1

Genes (107): ERC1, SPRED1, SYK, RREB1, DKK2, CCND3, MRC1, CNOT1, VAV3, RBPJ, DYRK1A, PDE4D, VPS53, PLXNA2, L3MBTL4, F8, SMAD6, FLRT2, MACF1, PLA2G5, PTK2B, RNF149, MAPK14, IQGAP1, MAP2K1, SEMA6A, BCL6, FARP1, PRKCB, DOCK8, ARHGAP15, ABCA1, IRAK3, RAP1A, RBPMS, CAB39, HEG1, MFGE8, APOLD1, SIPA1L1, ADAM10, JAZF1, SEMA3D, ATM, SPRED2, PKD2, PDE8A, ANLN, B2M, PARD3, FLT1, FLNB, SEMA5A, CLEC7A, DIP2A, LTBP2, TBXAS1, FYN, PRKCH, PAK2, RASGRF2, CYRIB, CBL, FRMD6, ENG, ROCK1, PHLDB1, ETS1, RAPGEF1, NUS1, SLC12A2, APP, RAB10, SULF1, EFNB2, GRK5, FAM13B, RGS6, RALGAPA2, GALNT18, ATF6, BRCA1, MCTP1, PTPRC, PSEN1, RGS5, IQSEC1, CLASP1, DOCK10, CHST11, FERMT2, PTPN14, PLCG2, DOCK5, RAB31, ARHGEF7, DOCK9, EGFLAM, ACTR2, MAPK8, MTSS1, CDK17, RNF152, ITGA1, CAMK1D, HIVEP3, VEGFC
Column: mmc1.xlsx-ST_6-Unnamed_51
Caption: Multimedia component 1

Genes (112): SPG11, AKAP12, PTPRB, FAF1, CR1, PSEN1, BRIP1, CLMN, EPAS1, FLRT2, ATR, CNTNAP3B, ATM, MSR1, RUNX1, ITCH, MECOM, RAPGEF1, PTPN14, FYN, LPAR1, RFTN1, CPQ, PDE4D, PKD2, SYK, ARID1A, CCNY, VEGFC, MBNL2, FGD4, RREB1, TBC1D14, HIVEP3, MYH9, SNX2, SEMA6A, NFAT5, LRRK2, VPS13D, CBL, APP, EPB41L3, FAM13A, CADPS2, MPP7, ARHGAP18, SSH2, GRB2, RAB10, GUCY1A2, ASAP1, CCND3, SULF1, PTK2B, SEMA5A, SPRED1, POSTN, ASH1L, PRKCH, LIMS1, PREX1, DOCK10, ARID2, ERC1, NOX4, B2M, FLT1, CUL3, RGS5, ZBTB20, DAAM2, ABCC9, CCDC88A, ETS1, PPARG, EPS8, SLC12A2, RELN, PDGFRB, DIP2B, RAP1A, RNF152, ACTR2, PRKCB, PDGFC, PTEN, PTPRC, ERG, MACF1, SH3RF1, TBC1D1, AGTPBP1, HECW2, SETX, ADAM10, MVB12B, GRB10, EFNB2, MERTK, MAP3K2, BCL11B, DNM2, CLTC, NRP2, TBXAS1, ROCK1, ATG7, SMAD1, ITPR1, DISC1, PECAM1
Column: mmc1.xlsx-ST_6-Unnamed_52
Caption: Multimedia component 1

Genes (113): PTK2B, DOCK10, ATAD5, SEMA3A, PDGFC, EFNB2, RNF144B, MYH9, HECW2, NPAS3, RBPJ, CDK5RAP2, ASH1L, SLC12A2, PARVA, DLC1, POSTN, PDE4D, KALRN, CCDC88A, ABCA1, RBPMS, ERC1, DIAPH3, HEG1, CUL3, PGM5, JAK2, CLMN, RREB1, ENG, ZNF609, SH3RF1, FYN, CAMK1D, AOAH, SEMA5A, MAP3K3, CDC42SE2, FMNL2, RNF213, ROCK1, ASPM, C2CD5, MAP2K1, ITGA6, ABLIM3, PUM2, ZBTB20, SYK, FRMD3, VEGFC, STK39, PPP2R5C, ITCH, PLSCR4, ANLN, RNF152, ETS1, BARD1, BRCA1, SSH2, NUS1, PLCG2, ROCK2, PDE8A, CCND3, FMN1, PLA2G5, ATP2B1, NRP2, DOCK5, SIPA1L1, SRGAP2, PTPRB, MERTK, FLNB, DIP2A, DISC1, ARHGEF7, RELN, MGAT5, IGF1, PTPRC, STAB1, AKAP12, PRRX1, BCL6, BACH1, GALNT18, UACA, BCL11B, GRB2, MYO5A, LTBP2, ALOX5, VAV3, TBC1D22A, CNOT1, ITGA1, MFGE8, EMB, ELK3, ADAM10, SNX6, CREBBP, CTSB, APP, TBC1D14, MCTP1, RAB10, PRKCH, FARP1
Column: mmc1.xlsx-ST_6-Unnamed_53
Caption: Multimedia component 1

Genes (114): SH3RF1, RAB31, FLT1, AKAP12, CNTRL, RUNX1, ACTR2, SETX, EPB41L3, DAAM2, RNF144B, DENND2A, BTNL9, ITSN2, IKBKB, RBPJ, TBC1D22A, ATF7IP, PECAM1, MECOM, LRRK2, ARHGAP6, DOCK10, FERMT2, APP, ELK3, MYH9, CCDC88A, BRCA1, CBL, PRRX1, STK39, PAK2, DIP2B, TBC1D5, MYO1F, DNM2, JAK2, PRKCH, CCM2, PTPRC, PAFAH1B1, GRB2, DOCK5, ATAD5, B2M, MYO1B, GJA5, RTN4, HYCC1, RAP1A, SEMA5A, PGM5, EFNB2, MAP3K8, CYRIB, MCF2L, PIP4K2A, ATM, ABCA1, DEK, RNF152, NOX4, BARD1, PTEN, ITGA1, PDGFRB, RAB7A, FLRT2, SEMA3A, PDE4D, ROCK1, HIVEP3, ATG7, SEMA6A, APOLD1, TAOK1, SPRED1, ERG, ZSWIM6, C2CD5, CHST11, EPAS1, NAIP, ETS1, PHLDB1, MAPKAP1, PIK3R3, PLSCR4, SNX2, MBNL2, DISC1, RAPGEF1, CLEC7A, CDK5RAP2, FARP1, PIK3C2B, SLIT2, RREB1, DPYD, BCAS3, RELN, SMAD1, MACF1, ABCC9, SMAD6, KALRN, CAB39, USP15, BIRC6, IQSEC1, PDGFC, ZNF609, RASA1
Column: mmc1.xlsx-ST_6-Unnamed_54
Caption: Multimedia component 1

Genes (115): KALRN, MYO9B, RBPMS, STOX2, CNOT1, PTPRE, ANO6, ITGA1, STK39, MFGE8, SPG11, TAOK3, GJA5, VAV3, DYRK1A, MYH9, SEMA5A, BCL11B, PHIP, BRCA2, SMAD6, DIP2A, MAP3K3, BCAS3, FRMD6, ALOX5, PTEN, DISC1, SPRED1, SLIT2, PDE4D, PIK3R3, MAP3K8, NPAS3, MPP7, FYN, HEG1, APP, SNX2, RHOJ, ITGA6, SNX6, CUL3, PLCG2, RREB1, PRKCB, ROCK2, MGAT5, HECW2, PECAM1, SMOC2, PTPRC, SEMA3A, CCDC88A, ARHGAP42, USP9X, ITGA9, ARHGEF7, BRCA1, HYCC1, VEGFC, MACF1, CD96, PAFAH1B1, RUNX1, DLC1, SH3RF1, LSM14A, FLRT2, ENTPD1, DOCK5, LRRK2, GRB10, FLNB, EMB, MAPK1, ABR, PDGFRB, ARID2, PKD2, BIRC6, SYK, SRPK2, PAK2, CLEC7A, NFAT5, HIP1, FARP1, TSPAN5, CCNY, RAPGEF6, MGLL, ASAP1, ACTR2, ROCK1, BRIP1, ITSN1, MAP1B, PDGFC, NRP2, IKBKB, ARHGAP6, CBL, CTSB, PLA2G5, EPAS1, SEMA3D, ATR, ETS1, PIK3C2B, IQSEC1, RGL1, PCSK5, CYRIB, PRKCA
Column: mmc1.xlsx-ST_6-Unnamed_55
Caption: Multimedia component 1

Genes (109): SYK, DAAM2, MACF1, BRWD1, PIK3R3, USP15, NAIP, RGS5, SPRED1, NOX4, ADAM10, RELN, ARHGEF7, ITPR1, EZH2, SPRED2, EFNB2, CLEC7A, CCDC88A, ZNF521, VEGFC, ALOX5, CYRIB, IQGAP1, C2CD5, PIK3C2B, ANO6, PSEN1, EPC2, STARD13, HECW2, BCL2, ETV6, ATP2B1, FLRT2, ROCK1, MAPK14, PDGFC, CREBBP, CHST11, SNX2, BRCA1, BRCA2, DOCK5, STK39, SMOC2, SMAD6, PAK2, FER, ATR, PARD3, PDE4D, SEMA5A, STAT4, ENG, KALRN, CDK17, PHACTR4, ARHGAP6, EPS8, RASA1, DIP2A, FYN, MECOM, VAV3, SEMA6A, PHLDB1, SPG11, PTPRE, NKTR, ITGA1, SH3RF1, LIMS1, FGD4, EXOC4, NRP2, AP3B1, POSTN, DOCK10, DNM2, AGTPBP1, CBL, ADIPOQ, TBC1D14, RAPGEF1, ARHGAP15, MAP2K1, ZEB2, RBPJ, MGAT5, RPS6KA2, HIVEP3, SLC11A1, EPB41L3, ZDHHC14, RHOJ, PLA2G5, PRKCH, SIPA1L1, DIP2B, SRGAP2, USP9X, SEMA3D, ERG, STAB1, ABR, DLC1, PLCG2, PTEN
Column: mmc1.xlsx-ST_6-Unnamed_56
Caption: Multimedia component 1

Paper: PMC10770621 (part 3 of 11)
